Source: Rummagene, which extracts columns of genes from supplementary tables. Genes are given as human symbols even where the study used another organism, and not in the table's order.

Genes (5): DCBLD1 BST1 GC PDK4 SPART
Column: tcr-14-10-6565.nxml-Table_1-Outcome

Paper: PMC12614656
